Paper: PMC13726615 (part 1 of 3)
Gene lists read by software from the paper's tables and supplementary files (Rummagene). Names were converted to human gene symbols, whatever the organism studied; row order is not kept.

Column: Supplemental_Table_S1.xlsx-Supplemental_Table_S1-Gene_Symbol
Genes (674): AAR2, ABCF3, ACIN1, ACTB, ACTL6A, ADRM1, AHCTF1, AHNAK, AHSA1, AIMP1, AIMP2, AKAP8, ALYREF, ANLN, ANXA1, ANXA2, AP2M1, API5, AQR, ARCN1, ARF3, ARGLU1, ARHGAP17, ARID1A, ASH2L, ATXN10, B2M, BAG2, BAG3, BAG6, BASP1, BAX, BAZ1A, BCLAF1, BEND3, BRD4, BRD8, BRIX1, BRPF3, BSG, BYSL, BZW2, CACYBP, CALM1, CAND1, CAPZA1, CAPZA2, CAPZB, CARMIL1, CCAR1, CCAR2, CCNB1, CCNT1, CCT2, CCT3, CCT4, CCT5, CCT6A, CCT7, CCT8, CD44, CDC26, CDC5L, CDC7, CDK12, CDK2, CDKN2A, CEP104, CEP41, CGGBP1, CHAMP1, CHD3, CHD4, CHEK1, CHERP, CHMP2A, CKAP5, CLASP1, CLTA, CLTC, CLTCL1, CMBL, CNN2, CNOT1, CNOT11, CNOT12, CNOT3, COL14A1, COPA, COPB2, COPG1, COPS2, COPZ1, CPSF3, CPSF7, CSE1L, CSTF2, CSTF3, CTNNA1, CTNNBL1, CTNND1, CTR9, CXXC1, CYCS, DARS1, DBNL, DCAF13, DCUN1D5, DDB1, DDX17, DDX19A, DDX19B, DDX20, DDX21, DDX39A, DDX3X, DDX42, DDX46, DDX5, DENND5A, DHX15, DIAPH3, DIDO1, DIS3, DNAJA1, DNAJA2, DNM1L, DNM2, DPY30, DUSP12, DYNC1H1, DYNC1LI1, ECT2, EDC4, EEF1A1, EEF1B2, EEF1D, EEF1G, EEF2, EFTUD2, EHD1, EHD2, EIF2S2, EIF3A, EIF3B, EIF3C, EIF3F, EIF3G, EIF3H, EIF3I, EIF3K, EIF3M, EIF4A1, EIF4A3, EIF4G1, EIF4G3, EIF5A, ELF1, ELOA, ELOC, EP400, EPB41L2, EPRS1, EWSR1, EXOC4, EXOC7, EXOSC10, EXOSC4, EXOSC7, FAM50A, FANCD2, FANCI, FASN, FAU, FBXL18, FEN1, FIP1L1, FKBP15, FLNA, FLYWCH2, FOXK1, FOXP4, FUBP1, FUS, G3BP1, G3BP2, GAPVD1, GCN1, GEMIN5, GET3, GFAP, GMPS, GNAT3, GNL3L, GOLGA1, GPKOW, GSPT1, GTF2E1, GTF2I, GTF3C1, GTF3C3, GTF3C4, H1-4, H2AC8, H2BC12, H3C12, H4C16, HCFC1, HDAC1, HDAC2, HDLBP, HELLS, HEXIM1, HIP1R, HLTF, HNRNPA0, HNRNPA1, HNRNPA2B1, HNRNPAB, HNRNPC, HNRNPCL1, HNRNPD, HNRNPDL, HNRNPF, HNRNPH1, HNRNPK, HNRNPL, HNRNPLL, HNRNPM, HNRNPR, HNRNPU, HSF1, HSP90AA1, HSP90AB1, HSPA1A, HSPA4, HSPA5, HSPA8, HSPA9, HSPB1, HSPD1, HSPH1, HTATIP2, HUWE1, IARS1, ILF2, ILK, INIP, INTS3, INTS5, IPO5, IQGAP1, IRF2BP1, IRF2BP2, ISY1, KANSL1, KARS1, KDM3B, KHDC4, KHDRBS1, KHSRP, KIF23, KIFC1, KPNA1, KPNA2, KPNA3, KPNA4, KPNB1, LARP1, LARS1, LEO1, LGALS3, LIG1, LMNA, LRRC40, LRWD1, LSM3, LUC7L, LUC7L2, MAP7, MAP7D1, MARS1, MATR3, MAX, MBD3, MCM4, MDN1, MED1, MED17, MED22, MED23, MED24, MED8, MEF2D, MEPCE, METAP2, METTL8, MFAP1, MIDEAS, MLH1, MOB1B, MORC2, MORF4L1, MORF4L2, MPHOSPH8, MRE11, MSH2, MSH3, MSH6, MTA2, MTREX, MYCBP, MYL6, MYL6B, MYO18A, NACA, NACC1, NBN, NCAPD2, NCAPD3, NCAPG2, NCOR2, NECAP2, NELFA, NELFB, NELFCD, NIBAN2, NME1, NOLC1, NONO, NOP14, NPM1, NSF, NSUN5, NUCLEOLIN, NUDC, NUMA1, NUP107, NUP133, NUP188, NUP214, NUP93, NUSAP1, OGT, ORC2, ORC4, ORC5, ORC6, OXSR1, PABPC1, PABPC4, PAF1, PARP1, PAXBP1, PCBP1, PCBP2, PCBP3, PCNP, PDCD4, PDCD6, PDCD6IP, PDIA6, PDS5A, PELP1, PFKM, PFKP, PHF3, PKM, PKN2, PKN3, PLIN3, PMS2, POLD3, POLR2E, POLR3C, PPIA, PPP1CA, PPP1R10, PRCC, PRDX1, PRDX2, PRPF19, PRPF3, PRPF40A, PRPF8, PRRC2C, PSIP1, PSMC6, PSMD11, PSMD7, PSME3, PTBP1, PTBP3, PTP4A2, PUF60, PUM1, QARS1, QKI, RAB1A, RAB34, RAB5C, RACGAP1, RACK1, RAD18, RAD50, RAD51AP1, RAN, RANBP2, RANGAP1, RARS1, RAVER1, RBBP4, RBBP5, RBBP7, RBM12, RBM14, RBM15, RBM17, RBM25, RBM33, RBM39, RBMX, RCC1, REEP5, RFC1, RFC2, RFC3, RFC4, RFC5, RFX1, RFX5, RIF1, RNF168, RNPS1, RPA1, RPA2, RPA3, RPL10, RPL10A, RPL11, RPL12, RPL13, RPL13A, RPL15, RPL17, RPL18, RPL18A, RPL19, RPL21, RPL22, RPL23, RPL23A, RPL24, RPL26, RPL26L1, RPL27A, RPL29, RPL3, RPL31, RPL35, RPL36, RPL36A, RPL37, RPL38, RPL4, RPL5, RPL6, RPL7, RPL7A, RPL8, RPLP0, RPLP1, RPLP2, RPRD1B, RPS10, RPS12, RPS13, RPS14, RPS16, RPS17, RPS18, RPS19, RPS2, RPS20, RPS23, RPS25, RPS27, RPS28, RPS4X, RPS5, RPS6, RPS6KA4, RPS7, RPS8, RPSA, RRP12, RTCB, RTF1, RTN3, RTN4, RTRAF, RUVBL1, RUVBL2, RXRA, S100A10, SACK1D, SAMD1, SAP18, SBNO1, SBSN, SCAF4, SCAF8, SCRIB, SEC16A, SEC31A, SENP3, SEPTIN9, SERBP1, SF1, SF3A1, SF3A2, SF3A3, SF3B1, SF3B2, SF3B6, SFPQ, SGF29, SH3GLB1, SHOC2, SKP1, SLC7A5, SLFN5, SLTM, SMARCA4, SMARCA5, SMARCAD1, SMARCC1, SMARCC2, SMARCD2, SMARCE1, SMC1A, SMC2, SMC3, SMC4, SMCHD1, SND1, SNRNP200, SNRNP70, SNRPA, SNRPB, SNRPC, SNRPD1, SNRPD2, SNRPD3, SNRPF, SNRPG, SNU13, SNW1, SNX12, SNX3, SNX6, SPR, SPTAN1, SPTBN1, SPTY2D1, SRCAP, SRP14, SRP19, SRP54, SRP68, SRRM1, SRRM2, SRRT, SRSF1, SRSF10, SRSF11, SRSF2, SRSF4, SRSF5, SRSF6, SRSF7, SSBP1, STAG2, STIP1, STK25, SUB1, SULT1A3, SUPT5H, SYMPK, SYNCRIP, TAF6, TAF6L, TAF9, TANC1, TARDBP, TBL1X, TCERG1, TCP1, TFAP2A, TFRC, THOC2, THOC6, TIMM8B, TJP1, TJP2, TLE3, TLN1, TMPO, TNPO1, TOP2A, TPD52, TPM3, TPR, TPX2, TRIM28, TRIM33, TRIP13, TRIP6, TRIR, TTF2, TUBA1B, TUBA3C, TUBA4A, TUBAL3, TUBB, TUBB4A, TUBB4B, TUBB8B, TXN, U2AF1, U2AF2, U2SURP, UBA1, UBAP2L, UBB, UBE2E1, UBE2I, UBE2M, UBE2N, UBE2S, UBE2T, UBL4A, UBR5, UBXN7, USP1, UTRN, UTS2, VASP, VCP, VIM, VRK1, WAC, WARS1, WBP11, WDR18, WDR5, WIZ, WRNIP1, XPO1, XPO5, XRCC5, XRCC6, YBX1, YEATS2, YWHAB, YWHAG, YWHAQ, YWHAZ, ZBTB35, ZC3H18, ZC3HC1, ZNF318, ZNF622, ZZZ3

Column: Supplemental_Table_S1.xlsx-Supplemental_Table_S1-Gene_Symbol_1
Genes (850): AAK1, AAR2, ABCA5, ABCB8, ABL1, ACIN1, ACOT7, ACTB, ACTL6A, ADRM1, AFAP1, AHCTF1, AHDC1, AHNAK, AIMP1, AIP, AK2, AKAP8, AKAP8L, ALX1, ALYREF, AMBRA1, ANLN, ANXA1, ANXA2, API5, ARFGAP2, ARFGAP3, ARHGAP21, ARHGEF1, ARHGEF12, ARHGEF2, ARID3A, ARID3B, ARID5B, ARPC4, ASDURF, ATAD5, ATF7, ATP5F1A, ATXN2L, BAG2, BAG3, BAG4, BAG6, BARD1, BAX, BBX, BCORL1, BDP1, BHLHE40, BLM, BPTF, BRCA1, BRD4, BRD8, BRF1, BRIP1, BTF3, BYSL, BZW2, C12orf57, C9orf78, CACYBP, CALD1, CALU, CAMSAP3, CAPZA1, CAPZA2, CAPZB, CARMIL1, CBX3, CBX4, CCAR1, CCAR2, CCDC134, CCDC88A, CCDC88C, CCNA2, CCNB1, CCNT1, CCT2, CCT3, CCT4, CCT5, CCT6A, CCT7, CD99, CDC26, CDC37, CDC42EP1, CDC5L, CDC7, CDC73, CDCA2, CDK1, CDK12, CDK14, CDK2, CDK9, CDKL5, CDKN2A, CDKN2AIP, CDT1, CDYL, CENPE, CENPF, CEP131, CEP170, CETN2, CETN3, CGA, CGGBP1, CHAMP1, CHD1L, CHD3, CHD4, CHD6, CHD8, CHEK1, CHERP, CHMP2A, CHRAC1, CIC, CINP, CKAP5, CLASP1, CLNS1A, CLOCK, CLSPN, CMC2, CNOT1, CNOT12, COBL, COL14A1, COPRS, COPS3, COPS8, COPZ1, CPSF7, CROCC, CRTC2, CRTC3, CRY1, CSNK1D, CSNK1E, CSTF2, CSTF2T, CTNNA1, CTNND1, CTTN, CUL4B, CUX1, CYLD, DAB2, DBNL, DCAF13, DCAF6, DCTN2, DDA1, DDB1, DDB2, DDX17, DDX19A, DDX20, DDX39A, DDX3X, DDX46, DDX5, DDX56, DHX15, DIAPH1, DIDO1, DIMT1, DIS3, DMAP1, DNAJA1, DNAJA2, DNAJB1, DNAJB6, DNM2, DNMT1, DNMT3B, DNTTIP1, DOCK7, DPY30, DTWD1, DYNLL1, DYNLRB2, E2F6, E2F7, EDC4, EDRF1, EEF1A1, EEF1B2, EEF1D, EEF1E1, EEF1G, EFHD2, EHBP1L1, EHD2, EHMT1, EHMT2, EIF3A, EIF3B, EIF3C, EIF3D, EIF3E, EIF3G, EIF3I, EIF3J, EIF4A1, EIF4A3, EIF4B, EIF4G1, ELAVL1, ELF1, ELOB, ELOC, EME1, EMSY, ENY2, EP400, EPB41L2, ERCC1, ERCC4, ERCC5, ERF, ESCO1, ESS2, ETV6, EVC2, EXO1, EXOSC10, FAM50A, FAN1, FANCD2, FASN, FAU, FBRS, FBRSL1, FEN1, FHOD1, FIP1L1, FIRRM, FLNA, FLYWCH2, FOXK1, FOXK2, FOXM1, FRA10AC1, FRG1, FUBP1, FUBP3, FUS, G3BP2, GAR1, GATAD2A, GATAD2B, GCN1, GEMIN5, GEMIN7, GID8, GPKOW, GTF2B, GTF2E1, GTF2E2, GTF2F1, GTF2I, GTF3C1, GTF3C2, GTF3C3, GTSE1, H2AC17, H2AC8, H2BC12, H2BC17, H4C16, HADHB, HAGHL, HAUS8, HAX1, HCFC1, HDAC1, HDGFL2, HDIP1, HDLBP, HELLS, HEXIM1, HIVEP1, HLTF, HMG20A, HNRNPA1, HNRNPA2B1, HNRNPC, HNRNPF, HNRNPH1, HNRNPK, HNRNPL, HNRNPLL, HNRNPM, HNRNPR, HNRNPU, HSP90AA1, HSP90AB1, HSPA1A, HSPA1L, HSPA4, HSPA4L, HSPA5, HSPA8, HSPA9, HSPB1, HSPB8, HSPD1, HTATSF1, HUWE1, IK, ILF3, INIP, INTS1, IRF2BP1, IWS1, JMJD1C, JUNB, KANSL3, KAT8, KDM2A, KDM3B, KHDC4, KHDRBS1, KHSRP, KIAA1671, KIF11, KIF23, KLF5, KMT2A, KPNA2, KPNA3, KPNB1, L3MBTL2, LARP4B, LARP7, LEO1, LIG1, LIN37, LIN52, LIN54, LIN7C, LIN9, LMNA, LMNB1, LMO7, LMTK2, LRRC40, LRRC41, LRWD1, LSM12, MAD1L1, MAGED2, MAP2K7, MAP3K7, MAP4, MAP7, MAP7D1, MAP7D3, MARCHF7, MATR3, MAX, MAZ, MBD3, MBD4, MCM10, MCM4, MEA1, MECOM, MED1, MED14, MED21, MED22, MED8, MEF2D, MEPCE, METAP2, MFAP1, MGA, MICALL2, MIDEAS, MIER1, MISP, MKI67, MLF2, MLH1, MLH3, MLLT1, MOB1A, MORC2, MORF4L1, MORF4L2, MPG, MPHOSPH6, MRE11, MSH2, MSH3, MSH6, MSL1, MSL2, MSL3, MTA2, MTCL1, MTREX, MUS81, MYBL2, MYCBP, MYL6, MYL6B, MYPN, MZT2A, NAB1, NACA, NACC1, NACC2, NBN, NCAPD2, NCAPD3, NCAPG, NCAPH, NCKAP5L, NCOA3, NCOR1, NCOR2, NEFM, NELFA, NELFB, NELFCD, NELFE, NFATC2IP, NFIA, NFIB, NFIC, NFIX, NOB1, NOLC1, NOM1, NONO, NOP14, NOPCHAP1, NPM1, NR3C1, NSD3, NUDC, NUMA1, NUP107, NUP133, NUP153, NUP188, NUP214, NUP50, NUP62, NUP85, NUP98, NUSAP1, OBI1, OGT, ORC1, ORC2, ORC6, OSBPL10, OSER1, OTUD4, PAF1, PARP1, PCBP1, PCBP3, PCGF6, PCNP, PDCD4, PDIA6, PDLIM7, PDS5A, PER1, PER2, PFDN6, PFKFB3, PFKP, PHC3, PHF3, PHRF1, PIK3C2A, PKP3, PLA2G4A, PLEKHA5, PLEKHG2, PLIN3, PLIN5, PLP2, PMS1, PMS2, POLD1, POLD3, POLDIP3, POLE3, POLH, POLK, POLR3D, POLR3E, POM121C, POP7, PPFIA1, PPHLN1, PPIA, PPIL1, PPP1R10, PPP1R12A, PRC1, PRCC, PRDX1, PRDX2, PRDX4, PRMT2IP, PRMT5, PROSER2, PROSER3, PRP4K, PRPF19, PRPF3, PRPF31, PRPF40A, PRR14L, PRRC2A, PRRC2C, PRSS1, PSIP1, PSMC4, PSMD11, PSME3, PSPC1, PTBP1, PTBP3, PUM1, PWP2, QKI, RAB34, RAB5C, RACGAP1, RAD18, RAD50, RAD51AP1, RAD54B, RAF1, RAN, RANBP2, RANGAP1, RASAL2, RAVER1, RB1, RBBP4, RBBP5, RBM10, RBM14, RBM17, RBM22, RBM25, RBM28, RBM33, RBM39, RBM4B, RBM5, RBMX, RCN1, RCOR1, RDH13, RECQL4, RFC1, RFC2, RFC3, RFC4, RFC5, RFWD3, RFX1, RFX5, RFX7, RFXANK, RIF1, RING1, RIOK1, RMP24, RNF168, RNF2, RNF20, RNF40, RNPS1, RPA1, RPA3, RPL12, RPL23A, RPL24, RPL26, RPL38, RPL5, RPL7A, RPLP1, RPP25, RPRD2, RPS10, RPS11, RPS12, RPS14, RPS16, RPS17, RPS19, RPS19BP1, RPS20, RPS21, RPS23, RPS24, RPS25, RPS26, RPS28, RPS3, RPS3A, RPS6, RPS6KA4, RPS7, RPS8, RPSA, RRP12, RTCB, RTF1, RUVBL1, RUVBL2, S100A11, S100A16, SACK1D, SAMD1, SAMD11, SAMHD1, SAP130, SAP30L, SARNP, SART1, SASS6, SCAF4, SCAF8, SCNM1, SCOC, SCRIB, SDF4, SEC31A, SENP1, SENP3, SEPTIN9, SET, SETD1A, SETD2, SETX, SF3A1, SF3A2, SF3A3, SF3B1, SF3B2, SF3B5, SF3B6, SFPQ, SHC1, SHROOM3, SIN3A, SKP1, SLAIN1, SLAIN2, SLTM, SLU7, SLX4, SLX4IP, SLX9, SMARCA4, SMARCA5, SMARCC1, SMARCC2, SMARCD1, SMARCE1, SMC1A, SMC2, SMC3, SMC6, SMN2, SNAPC5, SND1, SNRNP200, SNRNP70, SNRPA, SNRPB, SNRPD2, SNRPD3, SNRPE, SNRPF, SNRPG, SNW1, SNX3, SNX6, SORBS2, SPAST, SPATA2, SPEN, SPIN1, SPIN2B, SPINDOC, SPRTN, SPTAN1, SPTBN1, SPTBN2, SRCAP, SRFBP1, SRP14, SRRM2, SRRT, SRSF1, SRSF2, SRSF3, SRSF6, SSBP1, STAC, STAT5A, STIP1, STK38, STK38L, SUDS3, SUGP2, SUPT6H, SYMPK, TAB2, TADA3, TAF6, TAF9, TANC1, TANC2, TARDBP, TATDN2, TBC1D4, TBL1XR1, TCEAL4, TCERG1, TCF12, TCP1, TFAP2A, TFAP4, TFRC, THAP4, THOC5, THRAP3, TICRR, TIMELESS, TIMM8B, TJP1, TLK2, TMPO, TNNC2, TNS3, TOX4, TPD52L2, TPM3, TPR, TPX2, TRAFD1, TRIM28, TRIM29, TRIM33, TRIM43B, TRIO, TRIR, TRMT1, TRPS1, TSEN54, TSR3, TTC1, TTF2, TTLL10, TUBA1B, TUBA3C, TUBA4A, TUBAL3, TUBB, TUBB4A, TUBB4B, TUBB6, TUBB8B, TUBG1, TWF1, TXN, U2AF2, U2SURP, UBAP2L, UBB, UBE2E1, UBE2N, UBE2S, UBE2T, UBL4A, UBOX5, UBR5, UBXN1, UPF1, USF1, USP1, USP33, USP39, UTS2, VASP, VIM, WAC, WARS1, WDR33, WDR36, WDR70, WDR77, WIZ, WNK1, WRNIP1, XRCC5, XRCC6, YAF2, YBX1, YWHAB, YWHAE, YWHAG, YWHAQ, YY1, ZBTB21, ZBTB24, ZBTB7B, ZBTB9, ZC3H11A, ZC3H14, ZC3H18, ZC3HAV1, ZC3HC1, ZFC3H1, ZKSCAN1, ZNF143, ZNF148, ZNF24, ZNF281, ZNF3, ZNF318, ZNF740, ZNHIT3, ZWINT, ZXDA, ZYX, ZZZ3

Column: Supplemental_Table_S1.xlsx-Supplemental_Table_S1-Gene_Symbol_2
Genes (1123): AAK1, AAR2, ABCA5, ABCB8, ABCF3, ABL1, ACIN1, ACOT7, ACTB, ACTL6A, ADRM1, AFAP1, AHCTF1, AHDC1, AHNAK, AHSA1, AIMP1, AIMP2, AIP, AK2, AKAP8, AKAP8L, ALX1, ALYREF, AMBRA1, ANLN, ANXA1, ANXA2, AP2M1, API5, AQR, ARCN1, ARF3, ARFGAP2, ARFGAP3, ARGLU1, ARHGAP17, ARHGAP21, ARHGEF1, ARHGEF12, ARHGEF2, ARID1A, ARID3A, ARID3B, ARID5B, ARPC4, ASDURF, ASH2L, ATAD5, ATF7, ATP5F1A, ATXN10, ATXN2L, B2M, BAG2, BAG3, BAG4, BAG6, BARD1, BASP1, BAX, BAZ1A, BBX, BCLAF1, BCORL1, BDP1, BEND3, BHLHE40, BLM, BPTF, BRCA1, BRD4, BRD8, BRF1, BRIP1, BRIX1, BRPF3, BSG, BTF3, BYSL, BZW2, C12orf57, C9orf78, CACYBP, CALD1, CALM1, CALU, CAMSAP3, CAND1, CAPZA1, CAPZA2, CAPZB, CARMIL1, CBX3, CBX4, CCAR1, CCAR2, CCDC134, CCDC88A, CCDC88C, CCNA2, CCNB1, CCNT1, CCT2, CCT3, CCT4, CCT5, CCT6A, CCT7, CCT8, CD44, CD99, CDC26, CDC37, CDC42EP1, CDC5L, CDC7, CDC73, CDCA2, CDK1, CDK12, CDK14, CDK2, CDK9, CDKL5, CDKN2A, CDKN2AIP, CDT1, CDYL, CENPE, CENPF, CEP104, CEP131, CEP170, CEP41, CETN2, CETN3, CGA, CGGBP1, CHAMP1, CHD1L, CHD3, CHD4, CHD6, CHD8, CHEK1, CHERP, CHMP2A, CHRAC1, CIC, CINP, CKAP5, CLASP1, CLNS1A, CLOCK, CLSPN, CLTA, CLTC, CLTCL1, CMBL, CMC2, CNN2, CNOT1, CNOT11, CNOT12, CNOT3, COBL, COL14A1, COPA, COPB2, COPG1, COPRS, COPS2, COPS3, COPS8, COPZ1, CPSF3, CPSF7, CROCC, CRTC2, CRTC3, CRY1, CSE1L, CSNK1D, CSNK1E, CSTF2, CSTF2T, CSTF3, CTNNA1, CTNNBL1, CTNND1, CTR9, CTTN, CUL4B, CUX1, CXXC1, CYCS, CYLD, DAB2, DARS1, DBNL, DCAF13, DCAF6, DCTN2, DCUN1D5, DDA1, DDB1, DDB2, DDX17, DDX19A, DDX19B, DDX20, DDX21, DDX39A, DDX3X, DDX42, DDX46, DDX5, DDX56, DENND5A, DHX15, DIAPH1, DIAPH3, DIDO1, DIMT1, DIS3, DMAP1, DNAJA1, DNAJA2, DNAJB1, DNAJB6, DNM1L, DNM2, DNMT1, DNMT3B, DNTTIP1, DOCK7, DPY30, DTWD1, DUSP12, DYNC1H1, DYNC1LI1, DYNLL1, DYNLRB2, E2F6, E2F7, ECT2, EDC4, EDRF1, EEF1A1, EEF1B2, EEF1D, EEF1E1, EEF1G, EEF2, EFHD2, EFTUD2, EHBP1L1, EHD1, EHD2, EHMT1, EHMT2, EIF2S2, EIF3A, EIF3B, EIF3C, EIF3D, EIF3E, EIF3F, EIF3G, EIF3H, EIF3I, EIF3J, EIF3K, EIF3M, EIF4A1, EIF4A3, EIF4B, EIF4G1, EIF4G3, EIF5A, ELAVL1, ELF1, ELOA, ELOB, ELOC, EME1, EMSY, ENY2, EP400, EPB41L2, EPRS1, ERCC1, ERCC4, ERCC5, ERF, ESCO1, ESS2, ETV6, EVC2, EWSR1, EXO1, EXOC4, EXOC7, EXOSC10, EXOSC4, EXOSC7, FAM50A, FAN1, FANCD2, FANCI, FASN, FAU, FBRS, FBRSL1, FBXL18, FEN1, FHOD1, FIP1L1, FIRRM, FKBP15, FLNA, FLYWCH2, FOXK1, FOXK2, FOXM1, FOXP4, FRA10AC1, FRG1, FUBP1, FUBP3, FUS, G3BP1, G3BP2, GAPVD1, GAR1, GATAD2A, GATAD2B, GCN1, GEMIN5, GEMIN7, GET3, GFAP, GID8, GMPS, GNAT3, GNL3L, GOLGA1, GPKOW, GSPT1, GTF2B, GTF2E1, GTF2E2, GTF2F1, GTF2I, GTF3C1, GTF3C2, GTF3C3, GTF3C4, GTSE1, H1-4, H2AC17, H2AC8, H2BC12, H2BC17, H3C12, H4C16, HADHB, HAGHL, HAUS8, HAX1, HCFC1, HDAC1, HDAC2, HDGFL2, HDIP1, HDLBP, HELLS, HEXIM1, HIP1R, HIVEP1, HLTF, HMG20A, HNRNPA0, HNRNPA1, HNRNPA2B1, HNRNPAB, HNRNPC, HNRNPCL1, HNRNPD, HNRNPDL, HNRNPF, HNRNPH1, HNRNPK, HNRNPL, HNRNPLL, HNRNPM, HNRNPR, HNRNPU, HSF1, HSP90AA1, HSP90AB1, HSPA1A, HSPA1L, HSPA4, HSPA4L, HSPA5, HSPA8, HSPA9, HSPB1, HSPB8, HSPD1, HSPH1, HTATIP2, HTATSF1, HUWE1, IARS1, IK, ILF2, ILF3, ILK, INIP, INTS1, INTS3, INTS5, IPO5, IQGAP1, IRF2BP1, IRF2BP2, ISY1, IWS1, JMJD1C, JUNB, KANSL1, KANSL3, KARS1, KAT8, KDM2A, KDM3B, KHDC4, KHDRBS1, KHSRP, KIAA1671, KIF11, KIF23, KIFC1, KLF5, KMT2A, KPNA1, KPNA2, KPNA3, KPNA4, KPNB1, L3MBTL2, LARP1, LARP4B, LARP7, LARS1, LEO1, LGALS3, LIG1, LIN37, LIN52, LIN54, LIN7C, LIN9, LMNA, LMNB1, LMO7, LMTK2, LRRC40, LRRC41, LRWD1, LSM12, LSM3, LUC7L, LUC7L2, MAD1L1, MAGED2, MAP2K7, MAP3K7, MAP4, MAP7, MAP7D1, MAP7D3, MARCHF7, MARS1, MATR3, MAX, MAZ, MBD3, MBD4, MCM10, MCM4, MDN1, MEA1, MECOM, MED1, MED14, MED17, MED21, MED22, MED23, MED24, MED8, MEF2D, MEPCE, METAP2, METTL8, MFAP1, MGA, MICALL2, MIDEAS, MIER1, MISP, MKI67, MLF2, MLH1, MLH3, MLLT1, MOB1A, MOB1B, MORC2, MORF4L1, MORF4L2, MPG, MPHOSPH6, MPHOSPH8, MRE11, MSH2, MSH3, MSH6, MSL1, MSL2, MSL3, MTA2, MTCL1, MTREX, MUS81, MYBL2, MYCBP, MYL6, MYL6B, MYO18A, MYPN, MZT2A, NAB1, NACA, NACC1, NACC2, NBN, NCAPD2, NCAPD3, NCAPG, NCAPG2, NCAPH, NCKAP5L, NCOA3, NCOR1, NCOR2, NECAP2, NEFM, NELFA, NELFB, NELFCD, NELFE, NFATC2IP, NFIA, NFIB, NFIC, NFIX, NIBAN2, NME1, NOB1, NOLC1, NOM1, NONO, NOP14, NOPCHAP1, NPM1, NR3C1, NSD3, NSF, NSUN5, NUCLEOLIN, NUDC, NUMA1, NUP107, NUP133, NUP153, NUP188, NUP214, NUP50, NUP62, NUP85, NUP93, NUP98, NUSAP1, OBI1, OGT, ORC1, ORC2, ORC4, ORC5, ORC6, OSBPL10, OSER1, OTUD4, OXSR1, PABPC1, PABPC4, PAF1, PARP1, PAXBP1, PCBP1, PCBP2, PCBP3, PCGF6, PCNP, PDCD4, PDCD6, PDCD6IP, PDIA6, PDLIM7, PDS5A, PELP1, PER1, PER2, PFDN6, PFKFB3, PFKM, PFKP, PHC3, PHF3, PHRF1, PIK3C2A, PKM, PKN2, PKN3, PKP3, PLA2G4A, PLEKHA5, PLEKHG2, PLIN3, PLIN5, PLP2, PMS1, PMS2, POLD1, POLD3, POLDIP3, POLE3, POLH, POLK, POLR2E, POLR3C, POLR3D, POLR3E, POM121C, POP7, PPFIA1, PPHLN1, PPIA, PPIL1, PPP1CA, PPP1R10, PPP1R12A, PRC1, PRCC, PRDX1, PRDX2, PRDX4, PRMT2IP, PRMT5, PROSER2, PROSER3, PRP4K, PRPF19, PRPF3, PRPF31, PRPF40A, PRPF8, PRR14L, PRRC2A, PRRC2C, PRSS1, PSIP1, PSMC4, PSMC6, PSMD11, PSMD7, PSME3, PSPC1, PTBP1, PTBP3, PTP4A2, PUF60, PUM1, PWP2, QARS1, QKI, RAB1A, RAB34, RAB5C, RACGAP1, RACK1, RAD18, RAD50, RAD51AP1, RAD54B, RAF1, RAN, RANBP2, RANGAP1, RARS1, RASAL2, RAVER1, RB1, RBBP4, RBBP5, RBBP7, RBM10, RBM12, RBM14, RBM15, RBM17, RBM22, RBM25, RBM28, RBM33, RBM39, RBM4B, RBM5, RBMX, RCC1, RCN1, RCOR1, RDH13, RECQL4, REEP5, RFC1, RFC2, RFC3, RFC4, RFC5, RFWD3, RFX1, RFX5, RFX7, RFXANK, RIF1, RING1, RIOK1, RMP24, RNF168, RNF2, RNF20, RNF40, RNPS1, RPA1, RPA2, RPA3, RPL10, RPL10A, RPL11, RPL12, RPL13, RPL13A, RPL15, RPL17, RPL18, RPL18A, RPL19, RPL21, RPL22, RPL23, RPL23A, RPL24, RPL26, RPL26L1, RPL27A, RPL29, RPL3, RPL31, RPL35, RPL36, RPL36A, RPL37, RPL38, RPL4, RPL5, RPL6, RPL7, RPL7A, RPL8, RPLP0, RPLP1, RPLP2, RPP25, RPRD1B, RPRD2, RPS10, RPS11, RPS12, RPS13, RPS14, RPS16, RPS17, RPS18, RPS19, RPS19BP1, RPS2, RPS20, RPS21, RPS23, RPS24, RPS25, RPS26, RPS27, RPS28, RPS3, RPS3A, RPS4X, RPS5, RPS6, RPS6KA4, RPS7, RPS8, RPSA, RRP12, RTCB, RTF1, RTN3, RTN4, RTRAF, RUVBL1, RUVBL2, RXRA, S100A10, S100A11, S100A16, SACK1D, SAMD1, SAMD11, SAMHD1, SAP130, SAP18, SAP30L, SARNP, SART1, SASS6, SBNO1, SBSN, SCAF4, SCAF8, SCNM1, SCOC, SCRIB, SDF4, SEC16A, SEC31A, SENP1, SENP3, SEPTIN9, SERBP1, SET, SETD1A, SETD2, SETX, SF1, SF3A1, SF3A2, SF3A3, SF3B1, SF3B2, SF3B5, SF3B6, SFPQ, SGF29, SH3GLB1, SHC1, SHOC2, SHROOM3, SIN3A, SKP1, SLAIN1, SLAIN2, SLC7A5, SLFN5, SLTM, SLU7, SLX4, SLX4IP, SLX9, SMARCA4, SMARCA5, SMARCAD1, SMARCC1, SMARCC2, SMARCD1, SMARCD2, SMARCE1, SMC1A, SMC2, SMC3, SMC4, SMC6, SMCHD1, SMN2, SNAPC5, SND1, SNRNP200, SNRNP70, SNRPA, SNRPB, SNRPC, SNRPD1, SNRPD2, SNRPD3, SNRPE, SNRPF, SNRPG, SNU13, SNW1, SNX12, SNX3, SNX6, SORBS2, SPAST, SPATA2, SPEN, SPIN1, SPIN2B, SPINDOC, SPR, SPRTN, SPTAN1, SPTBN1, SPTBN2, SPTY2D1, SRCAP, SRFBP1, SRP14, SRP19, SRP54, SRP68, SRRM1, SRRM2, SRRT, SRSF1, SRSF10, SRSF11, SRSF2, SRSF3, SRSF4, SRSF5, SRSF6, SRSF7, SSBP1, STAC, STAG2, STAT5A, STIP1, STK25, STK38, STK38L, SUB1, SUDS3, SUGP2, SULT1A3, SUPT5H, SUPT6H, SYMPK, SYNCRIP, TAB2, TADA3, TAF6, TAF6L, TAF9, TANC1, TANC2, TARDBP, TATDN2, TBC1D4, TBL1X, TBL1XR1, TCEAL4, TCERG1, TCF12, TCP1, TFAP2A, TFAP4, TFRC, THAP4, THOC2, THOC5, THOC6, THRAP3, TICRR, TIMELESS, TIMM8B, TJP1, TJP2, TLE3, TLK2, TLN1, TMPO, TNNC2, TNPO1, TNS3, TOP2A, TOX4, TPD52, TPD52L2, TPM3, TPR, TPX2, TRAFD1, TRIM28, TRIM29, TRIM33, TRIM43B, TRIO, TRIP13, TRIP6, TRIR, TRMT1, TRPS1, TSEN54, TSR3, TTC1, TTF2, TTLL10, TUBA1B, TUBA3C, TUBA4A, TUBAL3, TUBB, TUBB4A, TUBB4B, TUBB6, TUBB8B, TUBG1, TWF1, TXN, U2AF1, U2AF2, U2SURP, UBA1, UBAP2L, UBB, UBE2E1, UBE2I, UBE2M, UBE2N, UBE2S, UBE2T, UBL4A, UBOX5, UBR5, UBXN1, UBXN7, UPF1, USF1, USP1, USP33, USP39, UTRN, UTS2, VASP, VCP, VIM, VRK1, WAC, WARS1, WBP11, WDR18, WDR33, WDR36, WDR5, WDR70, WDR77, WIZ, WNK1, WRNIP1, XPO1, XPO5, XRCC5, XRCC6, YAF2, YBX1, YEATS2, YWHAB, YWHAE, YWHAG, YWHAQ, YWHAZ, YY1, ZBTB21, ZBTB24, ZBTB35, ZBTB7B, ZBTB9, ZC3H11A, ZC3H14, ZC3H18, ZC3HAV1, ZC3HC1, ZFC3H1, ZKSCAN1, ZNF143, ZNF148, ZNF24, ZNF281, ZNF3, ZNF318, ZNF622, ZNF740, ZNHIT3, ZWINT, ZXDA, ZYX, ZZZ3
